Paper: PMC4162745
Gene lists read by software from the paper's tables and supplementary files (Rummagene). Names were converted to human gene symbols, whatever the organism studied; row order is not kept.

Column: mmc5.pdf-1-Unnamed_0
Caption: Document S1. Article plus Supplemental Information
Genes (5): DPPA3, KLF4, NANOG, TFCP2L1, TFE3

Column: mmc5.pdf-15-NANOG
Caption: Document S1. Article plus Supplemental Information
Genes (21): CXCR4, ESRRB, FOXA2, GBX2, KLF2, KLF4, MAP2, MYOCD, NKX2-2, PAX6, PDGFRA, PDGFRB, PRKCI, PRKCZ, SALL4, SOX1, SOX17, TBX3, TBXT, TFCP2L1, TNNT2

Column: mmc5.pdf-17-Antibody
Caption: Document S1. Article plus Supplemental Information
Genes (10): CDH1, CXCR4, DPPA3, FOXA2, KLF4, NANOG, RBFOX3, SOX17, TFCP2L1, TFE3
